Gene lists read by software from the paper's tables and supplementary files (Rummagene). Names were converted to human gene symbols, whatever the organism studied; row order is not kept.

Genes (60): MCM10, PTGS2, SACK1D, MAD2L1, UBE2C, RAD51AP1, NDC80, CCNE2, IL33, PBK, ANLN, MELK, FOXM1, FOS, FOSB, NCAPG, DLGAP5, KIF11, MMP1, E2F8, UHRF1, RRM2, SPC25, COL11A1, CDKN3, NEK2, CAVIN2, KERA, HMMR, TPX2, CDK1, CXCL11, OSR1, NUF2, TOP2A, CCNA2, KIF20A, OIP5, KIF4A, LYVE1, OGN, CENPE, TTK, PRAME, PRC1, DEPDC1, DTL, CXCL13, BUB1B, UBE2T, ECRG4, EZH2, NUSAP1, KIF15, CEP55, CDC20, BIRC5, RERGL, ID4, AURKA
Column: Table_2.docx-0-Gene
Caption: differentially expressed genes in the Grade12 samples ( Figures 1B–D ; Table 1 and **Table S2**)  Click here for additional data file

Genes (239): STAT1, PSMD12, IRF6, TRIM59, TMEM101, PRAME, ACE, CEACAM5, MCC, FCGBP, NPY1R, EVA1B, PWWP3B, MCM10, ANAPC15, KIF18B, TSTD1, CCNE2, CLDN10, ADGRG7, CT83, RAP2C, AURKA, GSPT1, SLC25A33, TDRP, WARS1, ARL9, LIN28A, GPALPP1, KLHDC7B, WIPI1, C1QC, CKAP2L, CXCL12, ERAP2, PREX1, PARP12, SPTBN2, PLAUR, HMGCS1, FRMD6, SPMIP5, DHTKD1, GSTM3, RAI2, IFRD1, C16orf89, CHAF1B, DONSON, RAB26, CMPK2, BIRC5, LYZ, NTN4, ACSS3, MAP3K1, BUB1B, MSX2, PTTG1, MAGEA6, NME3, MARCKS, CENPL, IFIH1, VTCN1, SMURF2, CCL8, KIF1B, IL6ST, DBF4, UBE2S, TAP1, MPV17L, PITX1, ENOSF1, SKA2, NCAPG2, ZNF677, C1QB, IFT38, FAXC, BRINP3, GSTM1, ZNF879, MT1F, IRF9, KCNJ3, CLIC6, PEG3, DNAI7, CDT1, EZH2, SPAG1, PATL1, DNAJC12, LMNB1, TCF19, GNA13, ADIRF, FBXO6, APOBEC3B, KPNA2, CDC45, EXO1, SMC6, BEX1, RRM2, FLNB, HPSE, MTHFD2, SACK1B, ZNF367, BMERB1, SKA1, P2RY2, DTL, WASF3, SLC7A8, AGPS, GBP5, ZNF595, GABRB3, SPAG5, SPC25, BLCAP, KIF3C, CD38, CCNG2, E2F8, EIF4B, KAT2B, PIK3R1, DNAJC1, GGTLC1, SLC5A11, PANK1, BLM, CYFIP2, SUSD3, PPP3CA, SLC44A1, ADAMDEC1, RNF19B, KLHDC9, CDCA8, TP53I13, KIF4A, CDC42EP1, CCL7, HORMAD1, IRS1, HSPA2, TENT5B, CNTN4, PPM1D, ASCC2, OAS3, PNPT1, EAF1, ALKBH3, CYP27B1, IP6K2, NLRP2, ITPRIPL2, FGD1, SYT17, OIP5, NCAPH, USP18, GZMB, COL9A2, PTGER3, MUC15, ARHGDIB, LGMN, ARRB1, TAP2, S100A14, CAB39L, NALF2, ERMP1, MX1, KIF11, KDM1B, STIL, ARL5B, CX3CR1, LGALS3BP, SV2A, PLSCR1, APOL3, LCMT1, CRIP2, EPCAM, CDCA5, KNSTRN, KIF2C, LURAP1L, NDP, MPP7, KIF18A, KMO, GPSM2, LRRC17, PRC1, PGR, PADI3, MXI1, EBPL, ECT2, GSTM2, PTPRM, KL, B9D1, BRIP1, ACSF2, SCO2, DSP, RPS15A, KLRG2, CEP55, ELOVL2, SECTM1, CENPN, SCLT1, GCNT1, CLIC3, KDELR3, ADRA2A, PEX11A, DEPDC1, GSTM4, TMT1B, APOL6, RASSF3, ZBTB18, SMC4, TYMP
Column: Table_1.docx-0-Gene
Caption: genes and 100 downregulated genes ( Figures 1A, C, D : Table 1 and **Table S1**)  Click here for additional data file

Paper: PMC8978268
